Paper: PMC3166764
Source: Rummagene, which extracts columns of genes from supplementary tables. Genes are given as human symbols even where the study used another organism, and not in the table's order.

Column: JNA2011-904750.nxml--Target
Caption: of aptamers acting on deregulated processes in inflamed tissues or pathological vasculature during angiogenesis (**Table 2**)  Aptamers with inhibitory function on target molecules and corresponding selection strategiesE-selectinP-selectinL-selectinIL-17RHER3RETNgRCTLA-4gp120
Genes (6): CTLA4 ERBB3 RET SELE SELL SELP
